Paper: PMC3907286
Gene lists read by software from the paper's tables and supplementary files (Rummagene). Names were converted to human gene symbols, whatever the organism studied; row order is not kept.

Column: pcbi.1003449.s012.docx-0-Human_Gene
Caption: are highly expressed in at least one of the four placental cell types (Supplementary **Table S2**)  Expression levels of predicted TFs. Human expression data was obtained from [21] and ranked according to Fragments Per Kilobase of transcript per Million mapped reads (FPKM) values provided. TSC data was obtained from [22], and ranked according to average tag count between biological replicates, normalized to the 3′ UTR length for reported genes. It was then determined which quartile of expression each predicted TF was in, where 1 is the top quartile and 4 is the bottom quartile. 15 out of 17 predicted TFs in Figure 1B were within the top two quartiles and considered expressed in at least one of the 4 data sets.(DOCX)  Click here for additional data file
Genes (16): DMTF1 NFATC1 ZBTB7B EBF1 PLAGL1 ZSCAN10 ZNF219 SP100 TCF12 ZNF148 LTF ZBTB6 ZNF691 TFCP2 NFATC2 INSM1
